Gene lists read by software from the paper's tables and supplementary files (Rummagene). Names were converted to human gene symbols, whatever the organism studied; row order is not kept.

Genes (15): RPS20, RPS15, RPS25, RPS5, RPS26, RPS17, PSMD1, FAU, RPS29, RPS13, RPS27, RPS16, RPS19, RPS28, RPS18
Column: sj-docx-2-bbi-10.1177_11779322231220194.docx-0-SN
Caption: sj-docx-2-bbi-10.1177_11779322231220194 – Supplemental material for Phylogenetic Characterization of Resistant Salmonella Strains in Typhoid Fever Patients in Nigeria  Click here for additional data file

Paper: PMC10777790
